Paper: PMC4520326
Source: Rummagene, which extracts columns of genes from supplementary tables. Genes are given as human symbols even where the study used another organism, and not in the table's order.

Column: v1.xml-Table_1-Unnamed_0
Genes (5): C4A, C5, C2, C3, C6
